Paper: PMC12192954
Source: Rummagene, which extracts columns of genes from supplementary tables. Genes are given as human symbols even where the study used another organism, and not in the table's order.

Column: ijms-26-05497.nxml-Table_1-Gene_Symbol
Genes (5): DKK1, FST, TRIM6, DKK3, SPP1
